Paper: PMC6647536
Gene lists read by software from the paper's tables and supplementary files (Rummagene). Names were converted to human gene symbols, whatever the organism studied; row order is not kept.

Column: 12035_2018_1433_MOESM2_ESM.xlsx-Sheet1-Unnamed_1
Caption: significant differences in gene expression levels in striatum of L-DOPA- vs. saline-treated rats (comparison **1**)  (XLSX 429 kb)
Genes (1057): PLEKHB2, NUDT21, MAS1, SBF2, CD300LF, GOLPH3, C3orf62, KLHL21, CSRNP1, RELL2, IFNAR1, RNF141, DUSP26, HADHB, LRRC59, ANKRD42, SPTY2D1, NOL10, XKR7, NXPE1, RCAN2, DLK2, SNAI3, ACTA1, ATG13, ID1, IMPDH1, TAF11, RHOBTB3, RNF169, NCOA5, SLC14A1, SEZ6L2, PHB1, RPL4, PCM1, AMER2, TBC1D14, ALDH6A1, ZFPM1, DUSP1, RPL31, BAD, DPYD, DYNLL1, EFHD1, POLDIP3, TPRG1L, BCL3, DNAAF9, RNF40, RNF185, MED26, FTH1, SLC30A9, MAOB, SENP2, ELP5, ZHX1, ADAMTS9, BHLHE40, ZNF274, TUBGCP6, MAT2A, UBQLN2, SPEG, FXR2, GADD45A, CHORDC1, RPS27A, PLPP7, KAT2B, NAB2, PLAGL1, ARHGDIB, PPP1R13L, PITPNM3, SLC22A17, BCOR, ARIH1, RBM18, CCNF, PIGA, LMTK2, HDIP1, ABL2, TIPARP, RPL21, ZFHX2, TNFSF13, HERPUD1, CRLF2, CABP1, TAC1, PCDHGB5, UCHL1, GIMAP6, STK4, PTGR3, RNF126, WASHC5, MTO1, SPIRE1, SLC16A5, RBP4, TMEM185B, LAMC2, MT-ATP6, INA, TRMT44, VIPR2, NDN, ZNF703, SH3BP1, IFRD1, UBE2B, ANXA2, ZFYVE27, AMPD3, ARHGEF2, FAM171A2, SEC61A1, SMG9, BLVRB, SLC35E1, MT-CYB, LSM7, SLCO2B1, SPRR1A, RCHY1, RPN1, LRP4, MMD2, RAD21, LSM12, SRPRA, DBI, NFIL3, CCL17, CPAP, TAMALIN, KIAA1191, BAHD1, RESP18, ARF4, ARL4D, NDRG2, PDGFRA, INPP5J, PODXL2, ATP1B2, CDC42EP3, COQ10B, TRAK1, ACACA, BCAT1, EEF1G, SERTAD3, DUSP14, ABCB9, TLNRD1, SERTAD1, CREM, LYPLA2, CRY1, CCNI, HEXIM1, RPS25, ZSWIM4, SCG2, IKZF5, SLC32A1, SNX4, STAG1, DOT1L, IGSF8, ZDBF2, FOXH1, IRS2, RAC1, RGS2, TEF, DNAJB5, LMTK3, PHAX, CCDC81, CASR, ZNF518A, HIBADH, ZNF560, PHF13, GPR4, RPRML, RPS24, UPF1, NPY, GEM, UBXN11, RCC2, RASL11A, ATP1A2, CDC37, GMPR, RPL3, DCLRE1B, NDUFB7, KCNK13, ZFAND1, CCNG2, REM2, TPBG, CD2, AGO2, SYT4, NPTX2, CUTC, DARS2, SLC13A5, PLPP3, PJA1, DIS3, CD48, TNFAIP2, KLHL25, GAA, GFOD2, ETS2, MT-CO1, TP53RK, ATG101, ETFA, ALDOC, RARA, NEFH, EPHA2, SDE2, ARID3B, BUD31, TUBGCP2, SPAG5, SNX16, P4HTM, LGALS9B, KIF17, INKA2, F2RL1, CNR2, PDIA6, DYNLL2, KLF4, AIMP2, PSMC2, ACTN4, RPS16, PIM3, RFTN2, NAAA, FBXL5, GID4, ZNF516, RRP1, BAG3, CNNM3, SDF2L1, PLD1, SLC27A1, TYW5, SLC9A9, GSTM5, SPIRE2, MDH1, ACVR1, SPHK2, RNF19A, NMU, LPCAT4, CARD10, KLF5, VGF, GLUL, ATP1B1, DNAJA1, EIPR1, GPR6, BRD1, FXYD3, UFSP1, HSP90B1, MATN4, PER1, ADTRP, EGR3, TOMM20, TTPAL, RNFT2, CX3CL1, TOB1, PCDHGB3, PKM, VPS37B, FBXO34, ENPP1, NOCT, PLXND1, PNOC, CDKN1A, ISYNA1, TET3, HNRNPA0, EEPD1, THTPA, JUN, C9orf43, SRF, SMURF1, ATG4D, NDUFC2, PER3, C1QL2, SPARCL1, ING2, PDGFRB, SYT10, SP9, PRR3, TMEM198, ZC3H10, UBTF, RAB4B, IGSF1, GATM, BMF, UBR7, FKBP4, MEX3D, CST3, FBXO33, MCHR1, C5orf34, MLLT11, INHBA, MRRF, SACK1B, LGI4, RRAGA, SHH, SHKBP1, MT-ND1, CDK13, SLC45A1, GABRG1, THY1, GOLGA1, CXXC5, CCNH, KHDRBS3, LAMB1, ATF3, STARD6, POU3F3, STX18, ALS2, DLK1, GYG1, ZBTB25, JMJD6, FAM181B, TMEM144, SEPTIN8, PPP6R3, FASLG, ATF4, CIRBP, HTATIP2, TMEM240, MTMR4, TNNI3, SPINDOC, DNAJB1, MIER2, MAPK4, ADRB1, SLC25A25, GPR135, RAN, ATP13A4, ENSA, TPP1, DNAJC1, HBEGF, EIF3M, MEST, FAM222B, C1QTNF4, LHFPL2, MAP3K14, ARF6, RNF208, UTP4, TMEM44, SSTR2, PLAT, NKAIN2, SCARB2, AP1S1, SNCAIP, ZC3H18, TIMM13, SLC67A2, ZNF710, SLCO1C1, ZBED5, RBM15B, STXBP6, ADHFE1, RPL24, ZDHHC5, TGFB2, FBXW7, PLEKHH3, IGSF9, AFTPH, BTG1, OXCT1, WDR44, SCMH1, P4HA2, HSPA4, PROM1, RGS20, CUL4A, MARCHF11, MTHFD2, POR, ACSBG1, VPS18, ITGA7, PDK2, CKAP5, HSPB1, ODR4, EIF3F, ELL2, TMEM50B, FGF13, FBXL15, LZTS1, AKIRIN1, PYURF, NSG1, PDYN, XBP1, PHF23, PER2, ITPKC, GPRC5A, MBTPS1, CBX4, HSPA5, ATG16L1, ZMYM4, NDEL1, RPP21, MTCL1, MAFK, TENT4A, CHGB, SOX11, GSE1, EGLN2, MYBPH, KLF2, CHPF, MICU1, PTPRZ1, LMO1, SCRT2, DDIT3, EFEMP2, MED23, ATP1A3, STIP1, F3, SLIT3, LSR, BDH1, USPL1, TRA2B, GPRC5B, ADAM15, KCNN1, DNAJB11, LMNA, FOSB, MIDN, CDK16, DAP3, HAGH, DUSP5, GADD45B, C1orf198, FBL, SFR1, DUSP2, BAIAP2, SLC35D3, NME1, ZNF512B, AP4M1, TMEM132A, TCF7L1, NUCB1, KCNK1, MVB12B, NPL, BTBD8, TGFA, SLC6A17, CHRM5, LRRC8C, PMEPA1, PEA15, NEK3, ZYX, NPAS4, CTXN3, PCIF1, EHD4, CNN2, GGT7, KCNJ4, ADO, PIM1, SPNS1, SSBP4, LRRC24, C5orf15, DUSP4, SPATA2L, CSDC2, SLU7, PSMC3, ELOVL2, DNAJC2, PPARD, PRKRA, CD2BP2, GINS2, RBBP9, AHCYL1, B3GNT2, URGCP, ACTR1B, TOX4, GADD45G, FAM220A, RGCC, TUBB6, NSFL1C, ETF1, PDLIM7, RCOR1, C16orf46, EIF4A1, WDR1, PDXK, EGFLAM, PCDHGA7, ACOX1, ZNF627, FBXO28, WFS1, ATP6V0B, FRMD6, AVPI1, SLC6A20, CRTAC1, LRFN4, FAM107A, AREG, MYLK, NDUFV1, COX7A2L, KCNE5, GRAMD2B, TNFRSF12A, CRELD1, NRP1, TAC3, UBE2D3, ANKRD9, TMEM130, LRRTM1, VPS8, METTL27, GPR61, HTR1B, HSPB6, CDK19, CSRP2, IKBKB, CLTB, SPICE1, PDLIM3, ZBTB11, SGMS1, IGSF5, YTHDC1, MIF, SH3GL1, PPL, EFNB1, SWSAP1, FAM163A, ARSB, TNNT1, PRPSAP2, PFKFB3, NSA2, USP36, JARID2, ARHGEF7, TGM3, RNASE4, ATP23, RPS11, KHDC4, DOCK7, PHLDA1, PWWP2B, COL9A3, ARPC3, CALR, BORCS7, ANGEL2, FUT8, NDUFAF7, PPIF, PTDSS2, ACADL, MYL12A, RPL23, ARHGEF3, SF3B4, LONP1, WDR41, MGAT4B, NR4A1, PTPRA, PYGB, SYT13, KLF10, SECISBP2, ABCG2, HYOU1, GRINA, IBTK, ETV3, RPL7, SERPINE1, GPR45, JUNB, SMPDL3B, NDRG4, NUP62, MED10, NF2, LCT, ATF6B, EIF4B, AIF1, GPR75, TSC22D2, TNFSF12, RUNDC1, CWC25, ACADM, PHB2, B4GALNT1, APBB1IP, NOP58, RFT1, CASP9, BCORL1, MAGED1, RARS1, DNAJC27, TMEM184B, ZNF436, TBX3, ACSF2, ASGR1, PLAUR, GCLC, EGR1, FAM163B, VASP, CLEC14A, DNAJA4, TEKTIP1, HSPA8, CTSH, BKGD, SYMPK, ATP6V0C, VSTM2B, NOAZFP, NRDC, JDP2, KIAA2013, POU3F1, ZBTB2, PLEKHA4, ASRGL1, NXPH4, NUP98, HSPA2, S1PR1, PPM1D, DZIP1L, IL2RA, AHSA1, EGR2, GOT1, PSAT1, NOL12, GMPPB, CCND3, NR4A3, CCDC86, CGREF1, RPL37A, GOT2, THBD, RNF149, FAM222A, STK40, RND3, UBE2R2, ATP5F1D, MORF4L2, RPL36, EGR4, DENND6A, ABHD3, NFYA, NTMT1, COL18A1, S100B, PELI1, RASA3, FOS, SGPL1, KATNA1, PRDX6, ISOC1, CRH, MAEA, CDK12, TMPRSS7, SYNGR3, SH3BGRL3, RAB3A, ITM2A, LTK, SEC24A, RBSN, PLK3, ZC3H6, DEDD2, TRIB1, ITIH3, SIAH2, DDX10, TRIM47, ADGRF5, SLC1A3, STK11, IRF2BP2, ZNF687, PIGQ, STX1B, MAP3K20, JOSD1, CHRNE, CRHBP, MT-ND5, JAG2, GOLGA4, SDCBP, SYS1, USP38, EMCN, CDO1, CDK5RAP2, PDE8B, GRIN1, NUMBL, CRIP3, ERP29, PIN1, POLR1C, TK2, HS3ST5, AKT2, DDX50, HNRNPL, IMPDH2, TBCC, UNC45A, MTHFR, CAVIN1, SLC35E4, ARL2BP, VCAM1, RASGEF1B, CTSK, WDR45B, DEXI, RPS20, PARD6A, DZIP1, LMAN2, CKB, PORCN, HABP4, RFC1, RPL5, SULT4A1, WDR11, TBC1D9, SAFB, BTBD1, TOR1AIP1, NPDC1, NDUFAF4, CBX7, GPR153, NUDT2, ACHE, PEX19, TCEAL9, CLSTN3, PENK, ABHD4, RLBP1, NIT1, NFAM1, CLIC5, SLC22A7, CRY2, IER5L, DENND5A, KDM6B, LRRC10B, PKP2, RABGEF1, CCNK, SMG7, SAMD4B, PRR7, TIMP1, PADI3, CYB5A, FNDC9, BTAF1, TNFSF10, PANX1, MAPK1IP1L, DGAT2, LMCD1, PGAM1, NR3C1, KCTD10, PRDX5, IFTAP, ARC, PRKRIP1, TOM1L2, ADORA2B, POLG, RAB5B, HTR6, CNNM4, TMEM179, SNAPIN, RAPGEFL1, SCG5, STAT3, ABLIM1, CYB5B, BAZ1A, SCN1B, DHX38, SFXN5, SST, C10orf90, MLF2, SERPINH1, PDP1, GSTA2, SRSF7, CSRNP2, BPGM, MAFF, RRS1, NRXN2, PTPRN, DLX5, H1-10, NRSN1, CDK5R2, PARD6B, MEX3B, APPL2, HEYL, GPR19, TSPAN31, PCBP1, ETFDH, GTPBP1, GDF1, ZMAT1, TMEM41A, MRPL28, ZNRF2, HSF2BP, CHPF2, ZFP90, OMG, PNKD, CEACAM18, FURIN, NTS, RBP1, SYT3, PDE4A, IGSF9B, MN1, CDH22, SH2D5, RIDA, PSMD3, TMEM158, TRPV1, MAOA, TRDMT1, RANGAP1, PLEC, RPS27, NGEF, SERPINB9, RPS7, UBASH3B, SALL2, IRF2BPL, RNF166, IRF6, DEPP1, RPP25, GJB2, PIM2, PEBP1, NET1, NCOA6, AHDC1, SEMA7A, RASSF1, ZNF672, CISD2, ACAA2, IP6K2, TCEAL5, HSPH1, SELENOW, SYPL1, MMD, CHERP, CIAPIN1, TOE1, EEF1A1, GAD1, FEM1A, SRSF3, MT-ND4, LIX1, RPS4Y1, ATP9A, ALYREF, TUBB3, MAP3K13, POLR1G, ATP13A5, IPPK, INSIG2, FBXO31, CIMAP2, GPR12, SLC25A32, CEMIP2, SEC14L2, RHEB, DDB2, SBSN, HBP1, CDK11A, B3GALT2, KCNF1, MTFR1L, DBX2, FERMT2, AP2M1, CXCL14, SH3KBP1, MAGEL2, HADH, FUT2, ARPC5, ERF, MRPL51, PPIG, MAP7D1, SEMA6D, ACSS1, MAP3K11, RHOQ, TMEM208, PPIL4, PTPN12, NDUFB4, MT-ND2, GPR3, PDCL3, FRMD4B, KIAA0232, CCDC92, JUND, SMAD7, GPR83, ADD3, FBXO7, SUCLG2, RIN2, NEFL, NPRL2, UBAC1, DOHH, PTGS2, STIM2, SRXN1, RBM8A, RSBN1, EML4, LUZP1, PTPN1, VEGFA, DEF6

Column: 12035_2018_1433_MOESM2_ESM.xlsx-Sheet1-Unnamed_12
Caption: significant differences in gene expression levels in striatum of L-DOPA- vs. saline-treated rats (comparison **1**)  (XLSX 429 kb)
Genes (1554): ASAP3, PPP1R13L, RAB43, NUTF2, NPAS4, GTF2H5, NFAM1, PDGFA, VPS39, SCRIB, PPP1R37, KIF26A, UBTD1, SERTAD1, JAG2, AIFM1, ATP5F1D, C1QBP, KLHL20, SUB1, PLEKHG2, ACTN4, ZBTB4, CHST3, NCOA5, ARHGDIA, PNPLA8, LDLRAD4, RECQL, ABL2, GDF11, ANTKMT, DENND3, JUNB, LACTB2, WDR13, VWA1, FRA10AC1, MVK, NCLN, INTS15, SMAD6, WDR37, NTMT1, DHX38, PPP3CC, SLC6A15, PNPLA6, EXOSC2, CAPN7, KIFC3, FURIN, NAPRT, ENY2, LRRC8C, TLNRD1, CSNK2B, PLBD2, ALYREF, ZWILCH, MGAT1, CCDC86, SLC4A3, RNF208, UROS, APPBP2, SLC35E4, RNF181, POU3F3, KHDRBS2, CCDC32, IL2RG, FBXO9, PDCL3, RPL36, DLK1, SRXN1, P2RY6, CABIN1, USP29, SOX9, TMCC2, DARS2, IER3, TTC17, FZD5, RCAN3, PLA2G4E, RIN3, VASP, LRRC8A, BCAM, MOSPD3, ARMC5, DIS3, NAGPA, CARMIL2, LRPPRC, SFR1, RPLP1, HOMER3, GPATCH4, NDUFV2, DLK2, GNL3, STAU2, TTBK1, NSUN2, FTL, TRMT44, DHCR24, EME2, SPRYD7, EHD4, SLC16A5, GOLGA1, BMP1, MIOS, HSF1, ATAD1, ACADS, SMPD1, TNS2, CWF19L1, TMEM151B, SPHK2, HP1BP3, WDR1, GALNT2, BAHD1, TTC27, SMDT1, CC2D1A, FUT7, BBS2, SH3GL1, UPF1, ARHGEF3, EVA1B, ZMAT4, PLXNB1, SLC35A5, BANP, MAFF, KLF13, SCRT2, MVD, BLOC1S1, RUSC2, PAK6, PIM1, TMUB1, KRIT1, TUBB6, DNAJC30, TNRC18, BCAR3, POP4, PDYN, FRMD6, FRS3, ADGRB2, JRKL, HNRNPL, SUV39H1, INHBA, C1QC, BAG3, IER5L, LMAN2, ADAMTS4, RNF126, XAB2, MED25, ZNF575, UFL1, SP7, SPAST, MRPL35, ITPRIPL2, CFAP157, MYBPH, ACSS1, EGR4, FOXH1, COPS5, MAFK, EPHB4, PEX19, MED23, ZNF423, FBLN1, EIF4B, HSPB1, RCN3, PAQR6, TIMM50, SH3PXD2B, BTBD2, VPS37B, NPHP4, ADNP, CAPN15, IRF1, COMMD10, SLC4A1AP, DUSP14, ZNF512B, KRT71, GLIS2, OAZ1, DEF6, SENP7, RHBDF1, MIF, NT5C2, GUCD1, CAVIN3, RBM42, RRS1, CRISPLD2, FGF13, ORC6, NINJ1, CPNE8, CDC42EP1, CSK, ROMO1, TTLL11, TNK2, CIMAP2, NUDT21, VWA5B2, FPGS, NIPSNAP1, ACTR10, SELPLG, APBA3, GNG5, TASP1, C5orf24, UBTF, RELB, TTC9C, SEPHS1, SBNO2, AVPI1, TEX264, ZC3H6, SOX12, RBM15B, PSD, FASTKD2, CEP250, ABHD17A, SERF2, MED21, TMEM160, REXO1, RPS15, HERPUD2, VGLL4, NID2, PGLS, KLHL36, RXRB, BORCS7, MIDN, EGLN1, EHMT2, CNN2, GNB1L, PRKCSH, UBAC1, RPL4, ITGA7, PIEZO2, BICD2, TMEM121, RMND1, RASSF1, PFKL, DDAH2, TAMALIN, MBD3, NFKB1, IKZF5, ID3, POLR2E, DHX34, PER1, DIRAS1, SELENON, PRKRIP1, CSAD, LHX6, WDTC1, NEDD8, CUL1, PHB1, PARN, ZNF48, CUBN, CKAP5, RAB3IL1, C5orf34, LRRC10B, ZNF768, PPP1R7, VASN, AMOTL1, ERP29, SGCA, MPST, USP36, SCYL1, GET1, HS3ST5, REM2, NSMAF, NCOR2, TCIRG1, LAMC2, LYL1, AMER2, USP43, RAB5B, DHX37, SWAP70, PRR3, CDC37, ECE1, FECH, TRAF4, CALR, BTBD17, ZNF513, ZNF43, APCDD1, TWF2, STARD6, TP53I13, XRCC1, GTF2F1, STRADB, APOE, DNAJB5, CAND2, ZC3H4, TEF, FRMD8, GNL2, CDH22, COL4A1, PPM1F, SPATA25, ELL, SYS1, HTR2A, CMPK2, FAM76A, MTCL1, MARCHF7, HEXIM1, ARL1, ZNF426, SGCE, WASHC5, KHDC4, GINS2, RHPN2, DDX54, YDJC, TIGD2, MTO1, MKNK2, EHD2, POR, SHISA7, BCR, PRPSAP2, NCAPD3, ZFP90, MRPL24, UBE2R2, NSUN5, TET3, NFKB2, FST, LYRM9, TMEM8B, DLG5, INPP5J, TXNDC9, KLHL21, POLG, CACTIN, CEP164, AGPAT1, PLEKHG6, SBF1, TBC1D14, PDZD11, CRB2, NFIX, ITFG1, FLI1, RILPL1, ENG, PHF23, SDSL, ERF, ARHGEF10L, PEAR1, ATP8B1, GSTA2, MAP3K10, RHOC, BBS10, BABAM1, GCN1, TRMT6, GPRC5A, TMEM201, RBM6, TMEM208, HYAL2, ISCA1, PREX1, GGA3, TECPR1, QTMAN, TMEM240, GON7, GOLGA4, HECTD3, CRH, CWC25, RHBDD3, STAMBP, MRPL48, TAGLN2, DBNL, CYBA, GPR85, PCM1, A3GALT2, DUSP5, LYRM7, PEX3, VEGFA, IGFN1, C10orf105, MBD6, STAT3, SMTN, ATP6V0C, SYMPK, ZBTB12, CDK5R2, GDF1, DDIT3, DUSP4, ZFAND1, DOT1L, LTN1, RHPN1, BCAN, LAMTOR4, GPR153, TCERG1, MRPL28, RLIG1, BLTP3A, RFX1, RMC1, SNX10, INTS1, MICU2, BRPF3, FAM222B, CHRNE, GNL1, HS6ST3, CASR, SLC33A1, ATF3, RPL12, HEXIM2, CDC26, PKDCC, MED16, SLC7A5, NET1, COQ10A, ZNF703, NUAK2, MMP15, MAPK4, B3GAT3, RARG, MBD4, STK10, PIGH, ZC3H18, CHERP, ZNF526, GRM4, SZRD1, KANK2, SH3KBP1, ZFPM1, PFKFB4, SH3BP4, GPT, LDLR, NOSIP, IBTK, ZNF445, FASTK, GHITM, UBE2Z, CDK5RAP1, STEAP3, FAM110D, SSTR2, MYRIP, RBBP9, SIVA1, CKB, DEXI, ACOT8, HLA-A, FAU, NUCB1, ATG12, KLC4, RBM34, LMO1, CUL9, ABCB8, WDR48, ARAP1, CLIC1, TRAM1L1, UBE4A, EZH1, SCLY, CRBN, XPO7, TMC8, ACAA1, LRRCC1, MFSD12, CCDC97, MEN1, MAP3K14, GTPBP10, CD93, ZC3H10, IGSF9B, PRRC2B, POFUT2, BAD, ALPK3, MFN2, PADI3, PDE4A, NUMB, VPS29, ARHGAP33, SPEG, ZNF580, CROCC, CBFA2T3, PPP1R18, RPL15, RHOJ, TOMM6, KIF19, CCT8, PDXK, TRAPPC1, LRRN3, RABGAP1, DHX40, TM9SF1, TFEB, RTN3, SNAPC5, BRD8, CDH24, NECTIN2, MAF, MSI1, DLGAP3, WDR91, TAMM41, TRIM32, PRNP, PIK3R2, MTIF2, CLIP2, DENR, DAAM1, EXTL2, MTREX, WHRN, ARL3, ARSL, ARL4D, TYW3, ORMDL3, UBA3, HSF2BP, DVL3, DUSP7, JUND, LIAS, NXPE1, ZFYVE21, MID1IP1, GMPPB, JOSD2, KIF17, ZNHIT1, DDA1, USP46, PLEKHA3, ZNF385A, PURA, SBDS, GADD45B, SNRPF, UQCC2, RGMB, SIRT6, INKA1, BRK1, PAK4, DIP2A, RNF40, PLK3, PMM1, ZNF524, ATG101, MICALL1, SLC30A9, SERPINH1, ZSWIM4, PLPPR2, TUBGCP5, COL9A2, RHOQ, RADIL, MXD1, PDGFB, DAPK3, TLN1, STX12, TRAPPC9, PACSIN3, SLITRK6, GALK1, SDK2, CARD19, SNW1, LRP10, SIGIRR, PAFAH1B3, PIN1, PNPLA4, ORAI1, CIART, RAB10, UNC45A, FLT4, PMEPA1, NFIC, NUP107, ANKRD9, UGCG, AKR7A2, AFAP1L1, ORC5, PRR7, P4HA2, RAB3D, RPL18, SH2D5, ATP13A2, UNC5B, ST6GALNAC4, UNK, MACIR, HSPA5, SLC7A6OS, LRFN3, ANKS1A, METRN, ASMTL, KIAA0930, ADAMTS1, PALM, JUP, CADM4, DLGAP4, TRIQK, CHST2, VSTM5, NOCT, EXOC6, SLC25A11, ACOT4, LRRC45, COPA, RARA, CYB5B, SEC22A, GFOD2, OGFR, ZIC1, CFAP410, MOB3A, RHEB, HDAC5, ZNF395, LZTS2, UBE2D2, POMC, TSC22D2, TMEM132A, CHURC1, GRIN3B, NFIL3, NPDC1, TFIP11, TMEM62, GPR4, WNK2, WTAP, ALKBH5, DDRGK1, ARHGEF15, GUF1, HMG20A, TPGS1, RAD50, GOLGA5, COL11A2, ARHGAP23, BCORL1, DTD2, ARID5A, BCKDHA, LPCAT4, OPLAH, MVP, CHCHD10, RAP2B, CDK11A, SAMD4B, ARF6, CREM, PEX6, GPR3, ALDH2, PGPEP1, NOVA2, SMO, MAP2K2, GATAD2A, SMURF1, FBLN2, UBE2E3, DHRSX, KDSR, UBALD2, MPPED2, CCND3, COL4A2, CNOT12, ABCG2, STK11, DCHS1, FBXL4, POU3F2, CSRNP1, LIPE, MANEA, GALC, TKT, USP38, RAPGEF1, SPICE1, TIAL1, G0S2, MMADHC, TRAK1, POLDIP3, LTBP4, XRN2, NOTCH1, MAP3K11, RCC2, CUEDC1, LMTK1, SRBD1, COL18A1, ALDH3A2, PHLDA1, OPRK1, JPH3, ATG13, TSPOAP1, LZTS3, PSMC3, AAMP, COL1A2, SALL2, TAF1C, C3orf62, CAVIN1, PELI1, FRMPD1, CD2, RABEP2, SGTA, EMILIN1, HDGFL2, RMDN3, POLR1G, RXRA, BLVRB, GPR27, GATAD1, MVB12A, ARHGEF18, TTC28, ARVCF, NUP98, TEAD4, IL11RA, ANKRD37, BMP4, TBKBP1, EPHB3, SIPA1, OBSL1, RPS27, HBP1, MARCKSL1, WDR11, FBRSL1, LNX2, H2AZ1, NT5E, THAP3, UQCR11, ZNF560, CNOT8, PLEC, APMAP, FANCE, PPP6R1, CSNK1G2, PRDX3, ZNRD2, TST, NDUFA13, ENTPD2, TOMM40L, BCL7C, TP53INP2, PANK2, ALG11, LAMC1, OSGEPL1, TBC1D20, APC2, LMTK3, LLGL1, KAT7, PCDH20, PSMA2, HELZ2, ZMAT1, MLH1, SHKBP1, SOX13, TRMT5, LDAH, CX3CL1, RBM39, FAM110A, ATG16L1, EIF2A, GRSF1, ADRB1, AGTPBP1, PCBP1, FOSB, OSBP, DDT, CCDC88B, ALKBH7, ZFP64, CDK19, ABI3, BCL9, CLDN5, SSBP2, TIMP1, PHF2, ADGRG1, CREBBP, PRKCB, CCNK, LZTS1, LYPLA2, PPCS, OTUD7A, TRIM47, SRCIN1, ACSL1, PDP1, RELA, BCOR, ID1, USP20, KRR1, METTL27, TMEM60, FUT4, COL9A3, DCLRE1B, TERF2, SRF, MON1A, TNFRSF12A, AKNA, SYDE1, ITPK1, VAPA, GSE1, KCTD15, VPS51, TMPRSS9, TLK2, PPP2R2A, LARS1, COL6A2, SDC3, SLC32A1, HLX, GREM2, DOK3, ADAM15, VMAC, SYNGR1, F2R, WFIKKN1, TBC1D19, CDKN1A, PTOV1, ACER2, NR4A3, EGR3, CBX4, CCND1, GNB2, LGALSL, SPNS1, TRPV4, TIMCC, MYO10, SKIC2, DMPK, LRP1, NDUFB7, RPL23, ELL2, CDR2L, CRKL, TMX4, KLHL25, HYOU1, DDX59, COL27A1, CLTB, SUCLA2, INPPL1, NYNRIN, ADCY4, CASKIN2, PTPRF, JARID2, NHERF1, RGCC, PLAGL1, ARHGEF7, ATP9A, ADO, CAD, NR2F6, PDLIM7, SH3TC1, NUMA1, ZER1, KDM6B, ESRP2, HSPBP1, IRS2, MED10, NFKBIB, HECTD1, U2AF2, BEND3, RIC3, NFYA, BAG6, RPP21, CNNM4, PLD3, JUN, GPR149, CD200, SESN1, FASN, PANX1, USP28, HGS, SLITRK5, TPPP, FNDC9, OFD1, PROCR, COL5A2, PTRH2, NPY, DEDD2, ALDH1L1, PLAUR, ZZZ3, MAIP1, PPP2R3C, ASB8, KLF10, RAVER1, DTD1, SYBU, PHAX, NDUFS1, TXNDC16, SH3BP1, PXN, TIMM21, DISP3, MIER2, ZNF710, DPH5, DYNC2I2, HDAC3, GNA15, SEMA7A, WDR4, SP9, ARHGAP45, ABHD8, CIPC, ATF6B, PARD6A, BCL9L, EGLN2, CHD8, KLF4, PHF13, NOTCH3, CASKIN1, PEBP1, ZBED5, LRP5, RWDD3, UFD1, SYNDIG1, MRPL11, YRDC, NICN1, FASLG, NRXN2, NR1H2, THEM4, FHL3, STK4, PRDX5, ZNF219, RNMT, THSD1, NELFB, CREB3L1, SLC35F1, MRRF, ING1, TRAF5, PPP2R5E, ZNF318, FOS, EFS, IKBKB, SPG11, RPE65, PRRC2A, SH2B1, KCTD4, SGCB, UBE3C, RANGAP1, SPATA2L, ZBTB7A, FBXO31, LSR, RFC4, ZFHX2, SMIM18, SCAF4, TALDO1, SNX4, SCN1B, ANKRD11, CCDC8, MINAR2, TAC1, ANGPT2, RTN2, ARL6IP1, NDUFAF1, NR4A1, EEF1AKMT1, POGLUT1, PROK2, EID1, LCLAT1, RABGGTB, ATP13A1, FJX1, TRIM62, ZNF613, FAM174C, LRRC49, UQCRFS1, EAPP, GPR137, SRSF4, CXXC4, CHADL, ANKMY2, IMPDH2, C1orf159, MYO1C, INSYN1, IGSF9, ZBTB46, DIXDC1, PCBP2, EPHA2, LINGO3, CDC42BPB, PLEKHH3, FOXO6, ADAMTS9, NDUFS7, MEX3D, MIGA2, SEC61A1, GAA, ARC, WDR12, COQ10B, PIM3, AHDC1, PROSER2, SLC38A12, NOS3, TMEM198, NDUFAF6, CHPF, VMA12, NDUFV1, SNRPB, LTBR, RAB4B, NEURL1, ANKRD46, TREX1, ZCCHC3, GRHPR, DLD, FGFR3, MIB2, KCP, STARD10, SLC11A2, FGD2, MAGEL2, ISY1-RAB43, SPRYD4, THRAP3, BAMBI, ZNF217, MRPL51, DHX36, SEC24A, ALPL, LAMB2, LRP11, MRPS18B, SUSD3, TBX3, CEBPA, SLC12A9, B3GALT5, KCTD10, SLC25A46, DEPP1, KIF21B, MYL12B, RPL5, SOX10, DNAJB1, ERAL1, ENHO, COQ8B, BAZ1A, RPL37, DMWD, ERCC5, CNTFR, IL17RA, AMZ2, KIF7, ABHD1, PLAT, EDF1, TK2, PLPP6, ZNF639, SMAD7, PCDH8, CCDC92, EEF2, LOXL1, SEMA3B, ANKRD13B, IGSF8, ADGRA2, DNAJC10, ISYNA1, PFKFB3, MED4, KCNN1, KANK1, ENPP5, ACTR8, TMEM184C, SECISBP2, SLC37A3, FN3KRP, CTBP1, BRAT1, SAMD4A, SLC35B4, HMG20B, REPIN1, DLX5, RNASEH2C, RABL3, ZHX2, ETNPPL, SYT3, RRAGC, GTPBP1, CAMK2N2, VPS45, CHCHD5, EMP3, TIA1, FGF22, ZNF35, SOX18, RASIP1, F2RL1, TMEM259, ETFDH, EHHADH, FUT8, SGK1, THBD, NECAB2, AGAP3, FTO, VMA22, TRAPPC4, NARF, KDR, MTHFR, FAM222A, ZC2HC1A, SDHAF2, ACIN1, FBXL15, SPI1, WDR18, USE1, ZHX1, PPAN, NFKBIL1, LRFN4, FYTTD1, ZMYM4, NPTX2, GAREM2, NKX6-2, TIE1, ZNF286A, PRMT2, TTLL12, CLEC2L, SLC25A17, C1QTNF4, SWSAP1, RBCK1, NRIP1, SRSF9, MYH7B, BTAF1, EEIG1, LMNA, FMO2, TRIM8, GPC1, HMGA1, LSM7, CRLF2, PRKD2, PKIG, FAM204A, C6orf52, BPGM, SSTR4, MAFG, DDX42, WWTR1, FBF1, GPHN, RGS7, AP5B1, TOB2, TMEM158, F12, RUNDC3B, GOLGA2, GSDME, RALY, PLOD3, AGAP2, TBCE, H1-10, PDHA1, PDIA6, INO80C, YIPF3, PABPC4, FAM171A2, ITPKC, CEP170B, OXSM, UACA, PLA2G6, COX17, GRIN2C, ANKRD49, FBXO2, HES5, BTBD8, IRF6, NIBAN2, MICALL2, ARFRP1, SPAG5, FGFRL1, JPH4, HNRNPA0, NHERF2, RTL6, DOHH, VPS26B, TRIM67, ARPC1B, RHBDL1, FAM117B, RNF112, TXNDC12, PPP1R3G, FZR1, ZBTB42, ZFR2, LTBP3, SCAND1, NKX2-2, MAP2K6, HPS4, SOX7, PTBP1, ATG4D, DCTN1, COTL1, LAMTOR1, POLD3, HIP1R, ZNF91, KCNE5, AMOTL2, DZIP1L, STK40, MAP1S, RELL2, RBMX, WWC1, MLLT1, ZNF436, IRF8, SCG2, ENO1, MN1, CDC42EP4, RHOT2, NCDN, LRRC3B, NECAP2, POU6F1, SPEN, GPR158, WDR44, DDX20, ZDBF2, C2orf42, TGFB1, SMARCA4, GAL3ST1, IRF2BPL, URGCP, KIAA2013, OCRL, WNT7B, TEKTIP1, CHORDC1, UFSP2, SNX3, DVL2, SLC25A25, ERLEC1, RBL2, ADGRE5, FBRS, MIEF1, PTGS2, DOCK6, TRAPPC6B, TP53RK, PTPN1, COIL, SSBP4, TAPBP, TYW1, CXXC5, NDUFS4, LRRC4B, SEMA5B, KLF2, NUMBL, CDO1, C11orf71, SPIRE2, MRC2, CARD10, MEX3B, BCL3, TRIL, NDUFS8, GADD45G, CYB561A3, CCDC124, POMK, MTSS2, BCAR1, ZNF516, TMEM106B, LRRC40, PLEKHA4, RIT2, CEP131, TBCC, ATP5MK, FAM181B, CNIH4, DENND6A, EFNB1, NSA2, TGM2, PCBP4, COL5A3, REV1, ASL, PLEKHG5, MATN4, AKT1, RUNDC1, RBSN, RGL2, ATG14, NDUFB4, CMIP, FZD2, GPR62, SKP1, YPEL5, CEP126, MAP7D1, PTPN12, LRFN1, SREBF1, PPARD, NUP88, STS, EIF3K, ARHGAP22, ZYX, ARL2, TTC9B, RFC1, PITPNM1, TIMM13, MAPKAPK2, ANXA2, FBXW2, HMOX1, HPS6, PTRH1, SLC39A7, BBS4, RGMA, AMIGO1, EPN1, DDB2
